Paper: PMC12551311 (part 2 of 2)
Source: Rummagene, which extracts columns of genes from supplementary tables. Genes are given as human symbols even where the study used another organism, and not in the table's order.

Column: 40104_2025_1270_MOESM5_ESM.xlsx-B_EXPL_EMB-Unnamed_2
Genes (1820): A2M AADAT AAK1 AARS1 AARSD1 ABAT ABCA13 ABCC1 ABCE1 ABCF1 ABHD14B ABI1 ABI3BP ABR ABRAXAS2 ACAA2 ACADM ACADS ACADSB ACAT1 ACAT2 ACE ACLY ACO1 ACO2 ACOT13 ACP1 ACSL4 ACSS2 ACSS3 ACTA2 ACTB ACTC1 ACTL6A ACTN1 ACTN4 ACTR1A ACTR1B ACTR2 ACTR3 ADA ADAM10 ADD1 ADD3 ADH5 ADK ADRM1 ADSL ADSS2 AFG2A AGL AGR2 AGRN AGTPBP1 AHCY AHCYL1 AHNAK AHNAK2 AHSA1 AIDA AIMP1 AIMP2 AK1 AK3 AK7 AKAP12 AKAP13 AKAP9 AKR7A2 ALAD ALB ALDH16A1 ALDH18A1 ALDH1A1 ALDH2 ALDH3A2 ALDH3B1 ALDH5A1 ALDH6A1 ALDH7A1 ALDH9A1 ALDOA ALPL ALYREF AMDHD1 AMDHD2 ANK3 ANKFY1 ANPEP ANXA11 ANXA2 ANXA4 ANXA5 ANXA6 ANXA7 AOC1 AOC3 AP1B1 AP1G1 AP1G2 AP1M1 AP1M2 AP1S1 AP1S2 AP2A1 AP2A2 AP2B1 AP2M1 AP2S1 AP3B1 AP3D1 APEX1 API5 APMAP APOB APOBEC3H APOD APPL1 APPL2 APRT ARCN1 ARF3 ARF4 ARF6 ARFGAP3 ARFGEF1 ARG1 ARHGAP1 ARHGAP26 ARHGAP27 ARHGDIA ARHGEF1 ARHGEF2 ARHGEF37 ARL1 ARL2 ARL3 ARL6IP5 ARL8A ARL8B ARMC8 ARMH3 ARPC1A ARPC1B ARPC2 ARPC3 ARPC4 ARPC5 ARPC5L ARRDC1 ASCC3 ASNS ASPSCR1 ASRGL1 ATE1 ATG3 ATIC ATL3 ATP11C ATP13A3 ATP1A1 ATP1B1 ATP2A3 ATP2B1 ATP2B2 ATP2B4 ATP5F1A ATP5F1B ATP5ME ATP5MF ATP6V0A1 ATP6V0D1 ATP6V1A ATP6V1B2 ATP6V1E1 ATP6V1H ATP8A1 ATP8B1 ATP9A ATXN10 BAG6 BAIAP2 BAIAP2L1 BAIAP2L2 BAX BBS7 BCAP31 BCAS2 BCAT1 BCAT2 BCKDHA BCL2L13 BIRC6 BLMH BLVRA BLVRB BPHL BPNT1 BRK1 BROX BSG BUB3 BZW2 C1QBP C1QC C8B C8G CAB39 CAB39L CACNA2D1 CAD CALD1 CALR CALU CAMK2B CAMK2D CAMTA1 CAND1 CAND2 CANX CAP1 CAP2 CAPG CAPN1 CAPN2 CAPN5 CAPN6 CAPN7 CAPNS1 CAPRIN1 CAPS CAPZA1 CAPZA2 CAPZB CARM1 CARMIL1 CASK CASP6 CASP8 CAV1 CAVIN1 CAVIN3 CBR3 CBS CBX3 CBX5 CCAR1 CCAR2 CCDC25 CCDC91 CCDC93 CCT2 CCT3 CCT4 CCT5 CCT6A CCT7 CCT8 CD109 CD151 CD47 CD58 CD81 CD82 CD9 CDC37 CDC42 CDC50A CDC5L CDCP1 CDH1 CDH13 CENPV CEP135 CFD CFL1 CFL2 CGN CHD4 CHKB CHMP4A CIAO3 CKAP4 CKAP5 CKB CLASP2 CLDN1 CLDN3 CLDN7 CLIC1 CLIC4 CLINT1 CLIP1 CLNS1A CLTA CLTB CLTC CMAS CMBL CMPK1 CMTM6 CNDP2 CNN1 CNOT1 CNOT10 CNOT9 CNP CNRIP1 CNTN1 COG1 COG4 COG5 COG7 COL12A1 COL14A1 COL15A1 COL18A1 COL1A1 COL1A2 COL4A1 COL4A2 COL6A1 COL6A2 COL6A3 COPA COPB1 COPB2 COPE COPG1 COPG2 COPS2 COPS3 COPS4 COPS5 COPS6 COPS7A COPS7B COPS8 COPZ1 CORO1A CORO1B CORO1C CORO2A CP CPD CPNE1 CPNE3 CPSF1 CRABP1 CRIP2 CRYAB CRYBG1 CRYL1 CRYZ CS CSE1L CSK CSNK1A1 CSNK2A1 CSPG4 CSRP1 CSTF1 CSTF3 CTBP1 CTBP2 CTNNA1 CTNNA2 CTNNB1 CTNND1 CTPS2 CTSB CTSD CUL1 CUL2 CUL3 CUL4A CUL4B CUL5 CXADR CYB5A CYB5B CYB5R3 CYBRD1 CYFIP1 CYP39A1 CYRIB CYSTM1 DAG1 DARS1 DBI DBN1 DBNL DCAF1 DCAF7 DCN DCPS DCTN1 DCTN2 DCTN3 DCTN4 DDAH2 DDB1 DDOST DDX1 DDX17 DDX18 DDX21 DDX31 DDX39B DDX3X DDX46 DDX47 DDX5 DDX54 DDX6 DECR1 DEK DENND10 DERA DES DGKA DGKB DGKZ DGUOK DHDH DHFR DHRS7B DHX15 DHX30 DHX36 DHX9 DIAPH1 DIMT1 DIP2A DIP2B DIS3L2 DKC1 DLAT DLG1 DLST DNAAF1 DNAAF10 DNAH12 DNAH5 DNAJA1 DNAJA2 DNAJB6 DNAJC13 DNM1L DNM2 DNPEP DOCK1 DOCK5 DOCK9 DPP3 DPP4 DPYSL2 DPYSL3 DRG1 DSG1 DSG2 DSP DST DSTN DUSP23 DYM DYNC1H1 DYNC1I2 DYNC1LI1 DYNC1LI2 DYNC2H1 DYNC2I1 DYNC2I2 DYNLL2 DYNLRB2 ECH1 ECI2 ECPAS EEA1 EEF1A1 EEF1B2 EEF1E1 EEF1G EEF2 EEFSEC EFCAB7 EFR3A EFTUD2 EGFLAM EHD1 EHD2 EHD3 EHD4 EIF1AX EIF2A EIF2AK2 EIF2B2 EIF2B3 EIF2B4 EIF2S1 EIF2S3 EIF3A EIF3B EIF3D EIF3E EIF3F EIF3G EIF3H EIF3I EIF3K EIF3L EIF3M EIF4A1 EIF4A2 EIF4A3 EIF4E EIF4G1 EIF4G2 EIF4H EIF5 EIF5A EIF5B EIF6 ELAVL1 ELMO3 ELOA ELOB ELOC ELP1 ELP3 EMILIN1 EMILIN2 EML1 EML3 EML4 ENO1 ENPP1 ENPP3 ENPP4 ENPP6 EPB41 EPB41L2 EPB41L3 EPCAM EPHX1 EPHX2 EPM2AIP1 EPPK1 EPRS1 EPS8 EPS8L1 ERAP2 ERG28 ERH ERLIN2 ERP29 ERP44 ESD ESRP1 ESYT1 ESYT2 ETF1 ETFA ETFB EWSR1 EXOSC4 EZR F10 F13A1 F3 F9 FAAP100 FAM114A1 FAM120A FAM120B FAM120C FAM234A FAP FARP1 FARSA FARSB FASN FAT2 FAU FBL FBLL1 FBLN1 FBLN2 FBXO22 FBXW9 FCGBP FCSK FDFT1 FDPS FERMT2 FGA FGG FH FHL1 FKBP4 FKBP5 FKBP9 FLII FLNA FLNB FLNC FLOT1 FLOT2 FMC1-LUC7L2 FN1 FN3KRP FNTA FOCAD FRK FSCN1 FTH1 FUBP1 FUCA1 FUS FXR1 FXR2 G3BP1 G3BP2 G6PD GAA GAK GALE GALK1 GALK2 GALM GANAB GAPDH GAPDHS GAPVD1 GAR1 GARS1 GART GBA1 GBF1 GCA GCC2 GCDH GCLC GCN1 GDI1 GDI2 GDPGP1 GET3 GET4 GFPT1 GGA2 GGT1 GID8 GIT1 GLIPR2 GLOD4 GLUD1 GMDS GMFB GMPPA GMPPB GMPR2 GMPS GNA11 GNA13 GNAI1 GNAI2 GNAI3 GNAO1 GNAQ GNAS GNB1 GNB2 GNB4 GNE GNG12 GNG2 GNL1 GNPDA2 GNPNAT1 GOLGA3 GOLGA4 GOLGA5 GOLGB1 GOLPH3 GOLT1B GORASP2 GOT2 GPC1 GPD1L GPHN GPM6B GPRC5C GPS1 GPT2 GPX1 GPX2 GPX4 GSK3A GSK3B GSTM3 GSTO1 GSTZ1 GTPBP1 GUCY1B1 GYG1 GYS1 H1-0 H1-1 H1-10 H1-2 H1-3 H1-5 H2AZ2 H2BC21 HACL2 HAPLN1 HAPLN3 HAT1 HBB HCFC1 HDAC1 HDAC10 HDAC2 HDGF HDHD2 HDLBP HEBP1 HECTD3 HEG1 HERC4 HGS HIBADH HIBCH HID1 HINT1 HINT3 HK1 HMGA1 HMGB1 HMMR HMOX1 HMOX2 HNRNPA1 HNRNPA2B1 HNRNPA3 HNRNPAB HNRNPD HNRNPDL HNRNPH1 HNRNPH3 HNRNPK HNRNPL HNRNPM HNRNPR HNRNPU HNRNPUL1 HNRNPUL2 HOOK3 HP HP1BP3 HPGD HSD17B10 HSD17B11 HSD17B12 HSD17B4 HSP90AA1 HSP90AB1 HSP90B1 HSPA2 HSPA4 HSPA4L HSPA5 HSPA6 HSPA8 HSPA9 HSPB1 HSPB6 HSPBP1 HSPG2 HSPH1 HTT HUWE1 HYOU1 IARS1 ICOSLG IDH1 IDH2 IDH3A IFIT5 IFT140 IFT74 IGBP1 IGF2R IGL IKBKB IL1RAP ILF2 ILF3 ILK ILKAP INPP1 INPP5E IPO4 IPO5 IPO7 IPO9 IQCE IQGAP1 IQGAP2 ISOC1 IST1 ITGA2 ITGA3 ITGA5 ITGA6 ITGB1 ITGB4 ITIH5 ITPR1 IVD JCHAIN JUP KARS1 KCTD12 KDM1A KHDRBS1 KHSRP KIAA1549 KIF13B KIF1C KIF21A KIF3A KIF5B KPNA4 KPNA6 KPNB1 KRAS KRT17 KRT18 KRT19 KRT7 KRT75 KRT76 KRT8 KTN1 KYAT3 LAMA2 LAMA3 LAMA4 LAMA5 LAMB1 LAMB2 LAMC1 LAMC3 LAMP1 LAMP2 LANCL1 LANCL2 LAP3 LARP1 LARP7 LARS1 LAS1L LASP1 LCN2 LCP1 LDHA LDHB LDLR LEO1 LGALS1 LGALS3 LGALS3BP LIMK2 LIN7C LLGL1 LLGL2 LMAN1 LMAN2 LMLN LMNA LMNB1 LMNB2 LMOD1 LNPEP LPCAT3 LPP LRBA LRP1 LRP2 LRRC17 LRRC47 LRRC59 LSM2 LSM4 LTA4H LUC7L LUC7L3 LYN LYPLA1 LYPLA2 LZTFL1 M6PR MACF1 MACROH2A1 MACROH2A2 MADD MAGED2 MAP1A MAP1B MAP1S MAP4 MAP7 MAPK1 MAPK3 MAPRE1 MARCKSL1 MARS1 MAT2A MATN4 MATR3 MCCC2 MCMBP MDH1 MDH2 MEAK7 MECP2 MEMO1 METAP1 METAP2 MFAP4 MFGE8 MLEC MME MMRN2 MOB1B MOV10 MPP7 MPST MRC2 MRI1 MSH2 MSI2 MSN MSTN MTA1 MTA2 MTDH MTHFD1 MTHFD1L MTOR MTPN MTREX MUC13 MUC16 MVD MVP MYADM MYBBP1A MYCBP2 MYH10 MYH11 MYH14 MYH9 MYL12B MYL6 MYL9 MYLK MYO18A MYO1A MYO1B MYO1C MYO1D MYO1E MYO5A MYO6 MYOF NAA10 NAA15 NAA25 NAALAD2 NACA NAE1 NAGK NAMPT NANS NAP1L1 NAP1L4 NAPA NAPRT NARS1 NASP NAT10 NAXD NCBP1 NCKAP1 NDRG1 NDRG2 NDRG4 NEK9 NELFB NEMF NES NFIA NFIB NFIC NHLRC2 NHP2 NIBAN1 NIBAN2 NID1 NID2 NME2 NME5 NMRAL1 NMT1 NONO NOP10 NOP2 NOP56 NOP58 NPC1 NPEPPS NPR3 NPTN NQO1 NQO2 NRAS NRF1 NSF NSFL1C NSUN2 NT5E NTN1 NUCB1 NUCLEOLIN NUDC NUDT21 NUMA1 NUP37 NUP93 NUTF2 OAT OGDH OGN OGT OLA1 OLFML2B OSBP OSBPL9 OSCP1 OSGEP OTUB1 OVGP1 OXSR1 P4HB PA2G4 PABPC1 PABPC4 PACSIN2 PAF1 PAFAH1B1 PAFAH1B2 PAFAH1B3 PAICS PAK2 PANK4 PAPSS1 PARD6B PARK7 PARP1 PARP4 PARVA PBRM1 PC PCBP1 PCBP2 PCCA PCCB PCID2 PCK2 PCNA PDCD10 PDCD4 PDCD6 PDCD6IP PDE2A PDE5A PDGFRB PDHA1 PDHX PDIA3 PDIA4 PDIA6 PDLIM1 PDLIM3 PDLIM5 PDXDC1 PDXK PDXP PDZK1 PEBP1 PEF1 PELP1 PEPD PFKFB2 PFKL PFKM PFKP PFN2 PGAM1 PGD PGK1 PGLS PGM1 PGM2 PGM3 PGM5 PGRMC1 PGRMC2 PHB1 PHB2 PHF5A PHGDH PHPT1 PI4KA PICALM PIGR PIK3C2A PIP4K2A PIP5K1A PITPNB PKHD1L1 PKM PKP1 PKP2 PKP3 PLAA PLCG1 PLEC PLIN4 PLLP PLOD1 PLP2 PLS1 PLS3 PLSCR3 PLXNB2 PML PMM2 PNP PODXL POLB POLR2A POLR2B POLR2C POLR2E POLR2H POLR3B PON1 POP1 POP4 PPA1 PPFIA1 PPIB PPID PPIH PPM1G PPP1CA PPP1CB PPP1CC PPP1R7 PPP2CA PPP2R1A PPP2R2A PPP2R5A PPP2R5C PPP2R5D PPP2R5E PPP6C PPP6R1 PPP6R3 PPT1 PRDX1 PRDX3 PRDX4 PRDX5 PRDX6 PRELP PREP PRKAA1 PRKACA PRKACB PRKAG1 PRKAR1A PRKAR2A PRKAR2B PRKCD PRKCI PRMT1 PRMT5 PRODH PROM2 PRP4K PRPF19 PRPF31 PRPF4 PRPF40A PRPF8 PRPS2 PRPSAP1 PRPSAP2 PRRC1 PRXL2A PRXL2B PSAT1 PSIP1 PSMA1 PSMA2 PSMA3 PSMA4 PSMA5 PSMA6 PSMA7 PSMB1 PSMB10 PSMB2 PSMB3 PSMB4 PSMB5 PSMB6 PSMB7 PSMB8 PSMB9 PSMC1 PSMC2 PSMC3 PSMC4 PSMC5 PSMC6 PSMD1 PSMD11 PSMD12 PSMD13 PSMD14 PSMD2 PSMD3 PSMD4 PSMD5 PSMD6 PSMD7 PSMD8 PSME1 PSME2 PSME3 PSMG1 PSPC1 PTBP1 PTGES2 PTGFRN PTGIS PTGR2 PTK2 PTK7 PTPN1 PTPN2 PTPN23 PTPRA PTPRD PTPRG PTPRJ PTPRU PTX3 PUM1 PURA PURB PYCR3 PYGB PYGL QARS1 QDPR QTRT1 RAB10 RAB11B RAB14 RAB18 RAB1A RAB1B RAB22A RAB23 RAB25 RAB29 RAB2A RAB35 RAB39A RAB3GAP2 RAB5A RAB5B RAB5C RAB6A RAB7A RAB7B RAB8A RABAC1 RABEP1 RABGEF1 RAC1 RACGAP1 RACK1 RAD50 RALA RALB RALY RAN RANBP1 RANBP9 RANGAP1 RAP1A RAP1GDS1 RAP2C RARS1 RASA1 RASA4B RBBP4 RBBP7 RBM39 RBM47 RBP1 RBX1 RCC1 RCC2 RCN1 RDH11 REEP5 RELA RELCH RER1 RFTN1 RHEB RHOA RHOG RHPN2 RIC8A RNH1 RNMT RNPEP RO60 ROCK1 ROCK2 RP2 RPA1 RPA2 RPF2 RPL10 RPL10A RPL13 RPL13A RPL14 RPL18 RPL18A RPL19 RPL21 RPL22 RPL23 RPL24 RPL26 RPL27 RPL27A RPL28 RPL29 RPL3 RPL30 RPL31 RPL32 RPL34 RPL35 RPL36 RPL38 RPL4 RPL5 RPL6 RPL7 RPL7A RPL8 RPL9 RPLP0 RPLP2 RPN1 RPN2 RPRD1B RPS10 RPS11 RPS14 RPS15 RPS15A RPS16 RPS17 RPS19 RPS2 RPS20 RPS21 RPS24 RPS25 RPS26 RPS27 RPS27A RPS27L RPS28 RPS3 RPS3A RPS4X RPS5 RPS6 RPS6KA1 RPS6KA3 RPS7 RPS8 RPS9 RPSA RRAS RRAS2 RRBP1 RRM1 RSL1D1 RSPH4A RSPH9 RTCA RTCB RTN1 RTN3 RTN4 RTRAF RUVBL1 RUVBL2 S100A10 S100A14 S100A16 S100A2 S100A4 S100B SACM1L SAE1 SAFB SAMHD1 SAR1A SARS1 SARS2 SART3 SCAMP2 SCAMP3 SCARB2 SCFD1 SCFD2 SCIN SCLY SCP2 SCRN1 SDC2 SDCBP SDCBP2 SDK1 SEC13 SEC14L3 SEC16A SEC22B SEC23A SEC23B SEC23IP SEC24A SEC24C SEC24D SEC31A SELENBP1 SEMA3G SEPTIN11 SEPTIN2 SEPTIN6 SEPTIN7 SEPTIN9 SERBP1 SERPINB1 SERPINB5 SERPINB6 SERPINH1 SF3A1 SF3A3 SF3B1 SF3B2 SF3B3 SF3B4 SF3B5 SF3B6 SFN SFPQ SFRP1 SH3BP1 SH3GL1 SHMT2 SKIC2 SKIC3 SKIC8 SLC12A2 SLC1A1 SLC1A4 SLC25A5 SLC25A6 SLC29A1 SLC44A1 SLC44A2 SLC44A4 SLC4A1 SLK SLMAP SMARCA2 SMARCA4 SMARCA5 SMARCC2 SMARCD2 SMARCE1 SMC1A SMC3 SMCHD1 SMG1 SMIM5 SMPDL3B SMS SMU1 SMUG1 SNAP23 SND1 SNF8 SNRNP200 SNRNP40 SNRNP70 SNRPA SNRPA1 SNRPB2 SNRPD1 SNRPD2 SNRPD3 SNRPE SNRPN SNTB2 SNX1 SNX18 SNX2 SNX5 SNX9 SORBS2 SORT1 SOX17 SPON1 SPR SPTAN1 SPTBN1 SPTBN2 SRC SRI SRM SRP54 SRP68 SRP72 SRPK2 SRRT SRSF1 SRSF10 SRSF2 SRSF3 SRSF6 SRSF7 SRSF9 SSB SSBP1 SSH3 SSRP1 ST13 ST14 STAG1 STAG2 STAM2 STARD10 STARD5 STAT1 STAT3 STAU1 STAU2 STEAP4 STIP1 STK24 STK3 STOM STOML3 STRAP STRBP STRIP1 STRN STRN3 STX12 STX4 STX7 STXBP1 STXBP2 STXBP3 SUB1 SUCLG1 SUCLG2 SULT1A1 SULT1C4 SUPT16H SURF4 SUSD2 SWAP70 SYNCRIP SYNE1 SYNE2 SYNGR1 SYNGR2 SYNPO2 SYPL1 TACSTD2 TAGLN TAGLN2 TALDO1 TARDBP TARS1 TAX1BP3 TBC1D17 TBCD TBL1XR1 TBL2 TCAF2 TCP1 TEP1 TES TFAM TFG TGFBI TGM1 TGM2 THOC1 THOC2 THOC5 THOP1 THRAP3 THY1 THYN1 TIMM13 TJP1 TKFC TKT TLN1 TLN2 TMC5 TMED10 TMED4 TMED9 TMEM33 TMPO TMPRSS6 TMSB4X TNC TNPO1 TNPO3 TNR TNS1 TNXB TOP1 TOP2B TOR1B TP53BP1 TP53RK TPI1 TPM1 TPM2 TPM3 TPM4 TPMT TPP1 TPP2 TPPP3 TPR TRA2B TRAP1 TRAPPC3 TRAPPC8 TRIM25 TRIM28 TRIM5 TRMT112 TRMT6 TRNT1 TSG101 TSLIG3B TSN TSNAX TSR1 TTC38 TTLL12 TTYH3 TUBA1A TUBA1C TUBA4A TUBB TUBB2A TUBB3 TUBB4A TUBB4B TUBB6 TUT7 TWF1 TWF2 TXN TXNDC5 TXNL1 TXNRD1 U2AF1 U2SURP UACA UAP1 UBA1 UBA2 UBA6 UBE2L3 UBE2N UBE2O UBE2V2 UBE3A UBE4A UBE4B UBR4 UBTF UCHL3 UFL1 UGDH UGGT1 UGP2 UGT1A1 UMPS UNC45A UNC5CL UPF1 UPF2 UPK1B UPK3BL2 USO1 USP10 USP14 USP39 USP40 USP5 USP7 USP9X UTRN VAMP7 VAPA VARS1 VASP VAT1 VCAN VCL VCP VDAC2 VIM VIRMA VPS13C VPS16 VPS18 VPS25 VPS26A VPS26B VPS28 VPS29 VPS35 VPS36 VPS4B VPS51 VTA1 VWA1 VWA7 VWF WARS1 WASF2 WASHC4 WASHC5 WDR1 WDR18 WDR37 WDR48 WDR5 WDR77 WDR82 XPC XPNPEP1 XPO1 XPO7 XPOT XRCC5 XRCC6 XYLB YARS1 YBX1 YBX3 YES1 YIPF6 YKT6 YWHAB YWHAE YWHAG YWHAH YWHAQ YWHAZ ZC3HAV1 ZKSCAN8 ZNF326 ZNF384 ZNF629 ZNF638 ZNFX1 ZZEF1

Column: 40104_2025_1270_MOESM5_ESM.xlsx-C_EMB-Unnamed_2
Genes (74): ACTB ACTR1B AIDA ALB ALDH2 ANXA2 ANXA4 ANXA6 ARG1 ARHGEF37 BAIAP2L1 CACNA2D1 CAND1 CDSN CEP135 CTSD CUL4A DNAH5 DOCK1 DSG1 DSP DYNC1H1 EEA1 EFTUD2 EMILIN2 FARSA FCGBP FLNA FRK FTH1 GAPDH HNRNPR HSPA8 INPP5E ITFG1 JUP KRT18 KRT19 KRT20 KRT71 KRT75 KRT76 KRT8 MELTF MYH9 NID2 NUMA1 PBRM1 PLOD1 PRDX1 RANGAP1 RPLP0 RPS16 RPS27A RPSA SMC3 SMUG1 SPTAN1 SPTBN1 SPTBN2 SRSF3 SYNE2 SYNM TGM1 TPM1 TSN UBE4A VCL VIM VPS13D VWF XPO7 XRCC6 ZNF638

Column: 40104_2025_1270_MOESM5_ESM.xlsx-D_TOP100_EXPL_EXPL_EMB_EMB-Unnamed_2
Genes (91): A2M ACTB ACTC1 ACTN1 ACTN4 AHCY ALB ANXA11 ANXA2 CAND1 CD81 CFL1 CLTA CLTC COL15A1 COPG1 CSE1L DES DPYSL3 EEF1A1 EPHX2 FGA FGG FLNA FLNB GAPDH H1-0 H1-2 H1-3 H1-5 H2BC21 HOOK3 HSP90AA1 HSP90AB1 HSPA8 HSPB1 INPP5E JCHAIN KRT18 KRT19 KRT76 KRT8 LAMA4 LAMB1 LAMC1 LDHA MACROH2A1 MVP MYH9 NUMA1 PHGDH PKM PSAT1 PSMA1 PSMA2 PSMA3 PSMA4 PSMA5 PSMA6 PSMA7 PSMB1 PSMB2 PSMB3 PSMB4 PTGFRN RACK1 RAN RPS8 RPSA SMC3 SMUG1 SPTAN1 SPTBN1 SPTBN2 SULT1A1 SYNE1 SYNE2 TAGLN TMPRSS6 TPM1 TPR TUBB TUBB2A TUBB4B UBA1 VCAN VCL VCP VIM ZKSCAN8 ZNF638

Column: 40104_2025_1270_MOESM5_ESM.xlsx-D_TOP100_EXPL_EXPL_EMB_EMB-Unnamed_7
Genes (89): A2M ACTA2 ACTB ACTC1 ACTN1 ACTN4 AHCY ALB ANXA2 CAND1 CD81 CFL1 CLTA CLTC COL15A1 COPG1 DES DPYSL3 EEF1A1 EPHX2 FGA FGG FLNA GAPDH H1-2 H2BC21 HOOK3 HSP90AA1 HSP90AB1 HSPA8 HSPB1 INPP5E JCHAIN KRT18 KRT19 KRT76 KRT8 LAMA4 LAMB1 LAMC1 LDHA LDHB MACROH2A1 MVP MYH9 NUMA1 NUP93 PHGDH PKM PLEC PSAT1 PSMA1 PSMA3 PSMA4 PSMA5 PSMA6 PSMA7 PSMB1 PSMB2 PSMB3 PSMB4 PTGFRN RACK1 RAN RPLP0 RPS8 RPSA SMC3 SMUG1 SPTAN1 SPTBN1 SPTBN2 SULT1A1 SYNE1 SYNE2 TAGLN TMPRSS6 TPM1 TPR TUBB TUBB2A TUBB4B UBA1 VCAN VCL VCP VIM ZKSCAN8 ZNF638

Column: 40104_2025_1270_MOESM5_ESM.xlsx-D_TOP100_EXPL_EXPL_EMB_EMB-Unnamed_12
Genes (91): ACLY ACTB AIDA ALB ALDH2 ANXA2 ARG1 ARHGEF37 ARPC1B ASPG ATP5MF CDC5L CDSN CEP135 CLIP1 COG5 COPS5 DIP2B DNAH5 DOCK1 DSG1 DSP EEF1A1 EIF3L EIF4H FARSA FKBP5 FRK FTH1 GAPDH GAS6 GET3 HNRNPAB HNRNPR HPRT1 IGF2R INPP5E ITCH ITFG1 JUP KPNA6 KRT18 KRT19 KRT20 KRT71 KRT75 KRT76 KRT8 MELTF MPP7 MTA2 MYOF NAGK PATJ PBRM1 PEF1 PKP1 PLOD1 PTX3 RAB5A RANGAP1 RPS16 RPS27A RPS4X RSL1D1 SAE1 SDK1 SEC16A SFPQ SMC3 SMUG1 SPATS2L SPTBN2 SRSF3 SYNE1 SYNE2 SYNM SYPL1 TAGLN TSN TUBB3 TXN UBE4A UPK1B USP5 VCL VPS13D VPS18 VPS37B VWF ZNF638
